Source: Rummagene, which extracts columns of genes from supplementary tables. Genes are given as human symbols even where the study used another organism, and not in the table's order.

Genes (5): TCOF1 DKC1 RPS14 EMG1 SBDS
Column: cmbd-7-2014-007.nxml--GENE_DEFECT
Caption: and presentation and severity can differ dramatically even among patients with the same diagnosis (**Table 1**)  Clinical characteristics of ribosomopathies10–15 ribosomal proteins (esp. S19, S26, L5, L11)RPS14SBDSDKC1RMRPTCOF1EMG1hUTP4/Cirhin

Paper: PMC4251057
